Gene lists read by software from the paper's tables and supplementary files (Rummagene). Names were converted to human gene symbols, whatever the organism studied; row order is not kept.

Genes (2086): ABCC9, PEBP1, PRIMPOL, GORASP2, PLEKHO1, ZNF76, GABRR2, PPCS, SLC5A1, SEC62, RSRC2, APAF1, PCDHB4, JPH3, SERP1, HMGXB3, INTS1, ACBD5, PPARD, MCL1, SEMA6C, RAD9A, ACSL4, HRH1, ZNF462, TM9SF3, FGF10, QPRT, MATCAP1, CDH2, HMGN3, TMEM120B, REL, NEDD1, SRSF4, PLCXD1, MB21D2, PLXNA1, UBOX5, HSD17B7, WDR5, SELENOS, PM20D2, PPAT, MB, RPE65, B3GLCT, BUB3, ISYNA1, FAM162A, APBA2, KIF5C, TIMM21, PRPF38A, PRUNE2, ATP6V1A, ARSD, ARF1, ADAMTS15, SHROOM3, PHTF1, SPCS2, ADAMTS5, YBX1, RTF1, POLR2A, MYL2, SH3GL2, PHF19, NRIP1, DIRAS2, ARHGAP28, FGFR2, PPP1R12C, B4GAT1, BSN, PREB, KIT, RAB3D, SEMA6D, FARP2, MRPL45, ERICH1, GRAMD2B, TRAM1, CHRM3, UNC119B, HM13, GGT7, EDIL3, DNAJC16, RAVER2, UNC5C, BTD, DNAI3, SPEF2, AP3S1, RNF175, LDLR, IBTK, GPR27, BEX1, HNRNPA0, EYA1, MARCKS, CMBL, SIK2, HSPB1, LMAN2, DOCK1, RNF20, CCNB3, NHSL3, AKT3, FASTKD1, SOCS5, TCEAL2, DEPTOR, SVBP, FNIP2, POSTN, NDRG3, SNCA, RPL22, ADH5, LINGO2, MINAR1, ANKRD34C, ZDBF2, LSMEM2, PLBD2, HIBADH, TMEM145, MGAT4A, IGF2, DSC2, PIGA, EEIG2, STARD4, GMPPB, DERL3, HNRNPA1, HHATL, DENND2A, ENC1, PPP1R3A, NAB2, PPP1R12B, CIT, TAF9B, LEFTY2, NRXN1, TTPAL, EGR3, TLE3, PRICKLE3, CNTNAP3B, IQGAP2, EFHC2, FXR2, ELOA, ACTMAP, STK35, DSE, TBC1D8, SLC35B1, KDM3A, COQ7, MCCC1, ACSS1, B4GALNT3, LRRC57, RNF152, ZNF512B, FSD2, USF3, MAGT1, FBXL17, KCNJ8, HNRNPDL, PCDHB15, SPART, SORCS1, SLC38A1, RBMX2, C2CD2, CLTC, MTX3, CLDN1, TXLNA, CTNNB1, SCOC, TXLNB, TMCO1, SYT9, FDXR, CALM1, MTFR1, SMIM14, SV2A, GNB3, SPINK5, GUCY1A2, TRUB2, RAB7A, CCND1, MYH10, SCHIP1, KREMEN1, CHRM4, PHACTR1, KATNAL2, RAB39A, OTUD7A, HLTF, NUFIP2, APC, TKT, NDC1, COL6A1, PTPN3, FBXO28, NRBF2, NUP50, PNPO, CLCN3, HIRIP3, RNF180, HIPK1, ZNF264, NENF, UNC80, HDGFL2, RIC3, GANAB, DIRAS1, SLC16A14, DNAAF3, SLITRK3, CDCA7L, OGFRL1, CDH10, CNTN3, CLSPN, LATS2, LITAF, C21orf91, VWCE, ZBTB40, KRT8, SLC1A5, ANKFY1, MECOM, EDA2R, NFAT5, CIART, RSU1, PPM1H, ZBTB18, COLGALT2, PKIB, AMPH, TNIP1, AMIGO2, PCYOX1, ALG2, NEB, ARL9, FMO4, KMT2D, TMEM14C, PPP3CA, CTDSPL, TBKBP1, RNF150, ITGB8, SLC37A3, RNF149, RBFOX1, FRMD6, FYN, CEP170, GPM6B, STING1, SACK1B, SFRP1, ZNF362, LCNL1, PDK3, SERPINE2, MBTPS1, FRMPD4, HMBOX1, LTBP3, RPL27, TRAM1L1, HMGN5, SSR1, TMA16, SULT1C2, WDR72, VIRMA, WDR12, ELK3, KIF3C, HCCS, ACAP3, EMP2, SUCO, MPPED2, NEUROG2, FAM20A, PABPC4L, ZNF48, PSEN1, IFITM3, AP3D1, PLS1, HBP1, SNX8, RAB1A, THG1L, DGKG, DDIT3, ATP8A1, THAP12, DDAH2, IDH1, SEC22C, HEATR5A, POGK, PTER, TMEM167A, GNPDA1, RXRG, TMEM200C, PPL, PCDHA10, HSPB8, EIF4E3, UFM1, SCAF1, TSPAN32, C4orf54, WDR81, IFITM2, SYT11, KLHL41, PIK3C2A, CD99L2, SEPHS2, FNDC3B, FGD6, GRIA3, IGF2R, TMEM38A, ADAM17, TADA3, KCTD20, RPE, PRMT8, CUX1, ARHGEF4, GAPVD1, SRSF3, ENG, CNTFR, DYNLT3, RBM11, ATP1A2, H2BC21, C1orf21, FADS2, DYNC1LI2, CD24, GALNT5, DDX18, ITPKB, XKR5, FAM168B, CHMP4C, CC2D2A, ZNRF3, APOE, SLC23A2, KLHDC10, SHTN1, DIRAS3, TPPP, LGALS3, WDFY2, ACADL, SLC7A11, SPX, SEMA3D, COPA, H2BC5, PAK1, PI4K2B, NDST3, MSMO1, GALNT13, SELENOF, SLC7A2, CCR10, PPARGC1B, C4A, CNTN1, CRMP1, BCHE, USP32, ABCA2, BMP5, SLC29A2, NSD3, FZD8, PLXDC2, CTF1, FAM174A, PIP4K2A, PKP4, SYTL5, SH3RF3, KDELR3, SLC38A7, GPX8, ANK1, GUCY1B1, B3GAT1, SPIRE1, CLNS1A, EIF3B, MYO1C, ADAMTS8, SGCD, BTBD3, ZNF469, COL7A1, ENTREP2, DLGAP1, TBC1D4, TET1, ARHGAP32, SNCB, CMTM3, PLIN5, GULP1, NFYA, DR1, SLC2A11, HERPUD1, TBL1XR1, HNRNPR, VCF2, LRRCC1, ADCY6, NUCB2, TRPV3, ZC2HC1A, MYLK3, COXFA4, STX2, NAV3, GPAA1, ZBED4, KIF3B, TTL, INSYN1, WNK1, KIAA1549L, DENND11, FLOT2, RIMS4, ABTB3, OTUD1, PCDHB14, ISOC1, GAP43, SCRN1, HYOU1, OSTC, ARL5B, TMEM121B, ZFP14, PABPC5, HMGCS1, SPIN1, SGCG, UBE2K, HS3ST3B1, PDCD10, MGLL, OGT, INSIG1, CBFA2T3, PIK3R3, XIRP2, GHITM, ST3GAL6, IRF6, SNRNP40, PITPNA, PIEZO1, TPCN1, DLGAP2, ME2, AREG, JADE1, ASIC4, CRELD2, SDHB, ARHGAP23, DSG2, NPR3, TUBB2B, MEGF9, RAB10, LRP8, ZNF117, VIM, SSR4, RPL23, MAPK8IP1, ZNF821, PDE3A, PALM, ZCCHC2, RAB11FIP3, PODXL2, SOCS7, SAMD11, PDIA4, GSE1, CAMK1D, CDCA2, NUP43, SEC61A1, MOSMO, RBMS1, DAZAP2, LMAN1, VSTM4, SCN2A, SLC26A2, CTNNA2, COL27A1, H2BC7, CDK5R1, GNAQ, ANKRD33B, CA9, MIGA2, ZNF273, NCMAP, NEK7, CHN1, PXYLP1, DOK5, ARFGEF2, RTN2, NCOA5, PPIL1, PLPP3, TRAPPC2, HACD2, SNX10, FNDC3A, IPCEF1, CDS2, APRT, SAMD12, PAFAH1B2, RPL15, LTBP2, CD163, KCNQ1, SWI5, LRRC58, FSD1L, NCAPH, UBN2, SLC33A1, ACTN2, TMCC1, FLRT2, ADGRA3, ZNF516, TTC17, GPCPD1, EIF1AX, TIMCC, ZSCAN4, PRSS12, ZNF165, TENM2, CA8, ACSL1, SARDH, PRR16, TMED7, DMKN, CDCA8, CHST6, QDPR, SERPINE1, SERPINH1, NPPA, NBEAL1, CDH8, DCTN4, ADAMTSL4, TMEM50B, MED21, WDR26, TUBB, MAMDC4, CHCHD1, TTC39A, GINS2, CDK2AP2, LMOD3, HDAC2, CWC15, FBXO22, SMIM10L2A, KLF3, JPH1, KIF11, OPCML, ACOT9, IDI1, GOPC, MYH9, PPP1R1A, DYNLL2, ST6GALNAC3, RPN2, PRPS2, RIOK2, MAK, ADCY2, CDC50A, OSBPL3, PLIN2, MAFK, HDAC1, GAA, STRADA, CAMSAP2, TCOF1, MAN1C1, ANKRD63, EDEM1, SHC4, AFF2, CALB2, SOCS3, B3GALT1, KCNV1, CDC14B, OLFM1, SLC2A4, ITM2A, MBTD1, LZTS1, APOBEC2, VAMP2, NCKAP5, PTGR3, SCAPER, MYDGF, NEURL4, PDGFRA, STMP1, LIMK1, AR, FYCO1, ZNHIT6, NRAS, BRD7, ASIC1, GPN2, HS3ST3A1, RIT1, PPFIA2, BEX4, ATG12, SREBF2, MCM3, ODAM, USP53, SALL1, GPHN, TGFB1I1, ATP11A, POMK, FRK, PABIR3, PCDH18, HMGN2, VKORC1, KLHL31, FBXO40, P4HTM, RAD54L2, FBXO38, CNOT3, NUBP1, IKZF2, DHCR7, UGGT1, NELL2, AKAP7, NEK3, PHPT1, FBXO27, SUMO2, DHX8, EPG5, SEMA4B, GDPD1, TEX14, ITGA3, AGPAT4, OLFML2A, S100A6, NDST4, RRM2B, EYA3, CSGALNACT1, TMEM41B, CLIC5, AEN, KIF5B, HSPA5, RXRA, FAM171A1, SOX12, TNPO1, PADI2, MVD, RFXAP, OXCT1, COPB2, NPAS3, KCNT2, DYNC1I2, P4HB, HECTD1, TECPR1, SBF1, PGM2L1, VBP1, MICALL1, TSPAN5, VPS41, ATP6V0D1, CAPZA1, ATP11B, IGLON5, SLC9D1, XKR4, THOC5, ZIC3, VSIG10, STAT6, EPHB3, SLC5A9, GREM2, CYB561D1, WNT5A, ACAA1, AGT, ZNF440, ERAP1, TAFA5, PDIA3, NTN4, NAP1L3, OCIAD2, KCTD9, ATRNL1, TLL1, RABGGTB, PVR, AP4E1, CDH11, CCDC186, LCOR, MRPL2, XPR1, STUM, CDH4, TRIM58, TASOR2, NECTIN2, CNTNAP2, AMER1, WDR70, CD163L1, MCM5, MXRA5, AP5M1, GNAO1, CEND1, ANKEF1, BBX, COMMD2, SCN5A, DHRS9, BEND5, PBX3, AFAP1, TOMM20, STAC, ELL2, MPV17L2, SEPHS1, UBE2QL1, BMF, AEBP1, CYP26B1, NTAN1, EPB41L1, CAVIN3, SOX11, ARHGEF3, WRNIP1, AKAP17A, AIMP2, ATP7B, IL6ST, CHD1L, TMEM229A, DOCK5, GPR85, MCM2, ATP9A, CLIP2, MOXD1, HMGB3, ENPP1, MPZL1, PTPN18, DNAJB11, GLI3, OGA, PROCR, INPP5F, CD81, TNFRSF19, EYA2, FPGS, C5, ENTPD4, EPHB2, ZNF367, H1-10, NFATC1, ITGB5, KCNC4, STIM1, CHML, VEZT, ALCAM, PAM, RIMKLA, TENM3, CPNE8, HEBP2, FZD1, NFIB, POPDC1, RALYL, MSI2, PTGFR, PARP1, TLCD5, FDPS, PIP5K1B, USP12, C4B, DSEL, SLC44A5, BCAR3, NFKB1, ZBTB8A, EPN3, SLC25A24, ATRAID, NUP210, RPRD1A, PRR14L, GXYLT1, IGF2BP1, SMAD9, SCD, GABRB3, MAPK1IP1L, MINDY2, SLC39A7, TSPEAR, SEMA6A, PLAGL2, MANF, CHIC1, CSF1, NRSN2, WNT5B, SPTLC2, ESYT2, TRIM5, ARK2C, PTEN, PHF14, USP46, DAAM1, KAZALD1, URI1, MYCN, SVIP, KBTBD8, SEPTIN10, SEPSECS, CENPH, ISL1, NRM, SLC25A40, IVNS1ABP, PRSS23, TMEM47, NDUFB9, ZMAT3, HRK, WDHD1, ARMH1, SRPK1, HLA-A, TYW1, TBCD, RGS6, ITGA5, RAB3C, NEDD9, TNNT3, ID4, CDK19, PCYT2, ATG7, ABLIM3, SLC4A4, ZNF738, PYGL, XK, RUBCN, SEC61G, PTPRH, RAD18, SERPINB1, PRR11, DNHD1, VGLL4, P2RX1, FZD7, ASTN1, KHDRBS3, HEATR5B, NCK2, HTATSF1, PIM2, CKAP4, ZNF24, GRWD1, DOCK3, STMN1, SGK3, TRIM21, SKA1, LASP1, NMNAT3, NFYB, OXNAD1, C1orf115, SARAF, CDIP1, MID1IP1, AKR1B1, CREG1, ATP2A2, ZNF718, MACROH2A1, FGF5, NUS1, HAT1, TMEM132A, ADCY9, RICTOR, GOLGA4, ANP32B, SLC25A1, TAFA2, NUDT16L1, GSTA4, ST8SIA2, ADA2, LRRC4C, LSAMP, CLIP4, CIRSR, GINS3, IGFBP2, SLC41A1, MYO6, KCTD12, EHBP1, WDR76, PLEKHG3, GOLPH3L, NR3C2, STAG2, TNFAIP8, NSMF, PLAGL1, KLF13, CCND2, FITM2, WDR17, ANKRD13B, ZNF92, DDN, NFKBIB, SYNDIG1, UNC5D, ETS1, PCDHB5, TMEM151B, MTDH, MDFIC, TMEM43, RYK, DCAKD, AKAP6, AHNAK2, TRIP10, PDE4B, CANX, TMEM40, CARNMT1, TMBIM6, PARD3B, SGK1, SERPINB9, SNCAIP, ERBB3, UBE2J1, INPP5D, TMEM8B, PDE6D, LRRC3, FAM13A, FAM91A1, KHNYN, NAA25, RIN3, SESTD1, EGLN2, RAPH1, DNAJC10, GNL1, GRB10, SYT1, LDOC1, TCF7L2, SESN3, YPEL1, GPD2, KCNJ2, KLF7, CCDC117, NTHL1, NOTCH1, FAM216A, KATNAL1, PTPMT1, RDX, BRINP1, LHFPL6, SLC39A14, PRMT2, PER1, IQSEC1, KLHL7, INAFM2, SUSD1, FAM133A, GPR137C, DMRTA1, XPO6, GLOD4, NFASC, NSD2, GTF2F2, HLA-B, ASNS, STT3A, IGSF1, P4HA3, HADH, TFG, FAM216B, C11orf21, EYA4, SLFN13, H3-3A, PDGFD, UNG, CHAF1B, FRMD3, PTP4A3, B3GALT5, ZNF395, TEAD2, ARHGEF40, PIM1, MCM7, ZFAND3, VANGL1, FASTKD5, PSAP, GLUL, ZNF467, STEAP3, FGF12, PRELID3B, PTN, ACLY, CACNA1E, PAFAH2, BCL9, RBBP4, TMEM131, ZWINT, TAPT1, RAB2B, CEACAM19, SOX9, SNAP25, TTC19, PLA2G4C, POLH, ESRP2, HOXB2, SCUBE3, COL1A1, FAM169A, PLCB1, CLPTM1L, GPR137B, ZNF75D, FDFT1, PTPRS, KDM2B, DAD1, FAS, TXN, SPG21, SDC2, GHR, BASP1, GPR173, KRT18, SNX25, BMP2K, ARID3A, SF3A1, ARF3, ANP32A, TRIM71, SAP30L, PDZD11, MAGI2, SMARCC1, MLH1, CSDC2, HSD17B11, UBR4, ACOT11, SP110, LAMA5, RHOD, CDH13, LTBP4, LCN12, EIF5B, AGO1, RPSA, YWHAE, TTC9, MCM6, MYSM1, ARNT2, ADAM9, UNC45B, MASP1, TBC1D2B, TMF1, EPB41L4B, H2AC6, PNRC1, PARD3, ZNF28, DAG1, FBXO33, EPHB4, TYK2, MAOB, PYGO2, MAP3K20, PIP4K2B, UNC13D, AGRN, PITX2, GSAP, RHOB, EHD1, EPHA6, TCAF1, PTP4A2, VWC2, SLC12A4, NCALD, WSCD1, FERMT2, TRMT9B, CRIP3, PER3, TBX20, SEPTIN3, SEMA5B, ARL4C, PAPOLA, GNS, SRPRA, DERL2, PLEKHB2, STS, PGAM1, RBM22, TUBA4A, FAM124A, MAN1A2, MORC4, RIF1, DDIT4L, CHEK1, TM7SF2, CD99, TRPM3, NTNG2, TENT2, NTPCR, PABIR2, DBN1, RTN4, CIRBP, IGSF9B, RNF19B, RASA3, RBFOX2, PRDM10, RPS27, TMEM214, TMEM116, CD59, DNAJB9, ARPIN, ICA1L, SORBS1, BCL11B, DEK, B3GNT9, SULF2, CALR, NAPG, CDYL2, FBXO9, LIFR, GABRE, MTO1, SLC67A1, EMC9, ZHX1, GRID1, EPHA3, MARCKSL1, CPPED1, TFPI2, DCLK2, GIT1, ENO3, DUT, SYNJ2BP, PPP3CB, ADAMTS3, PREX2, IFT27, NDUFA2, NECTIN1, PLPPR1, LAMB2, PCARE, SEC16A, AKAP12, ZNF391, CCDC163, C17orf75, TRIM9, NFYC, GREB1, SPPL2B, C18orf54, ZDHHC8, ROBO2, MAPK4, SPMIP5, ARF4, DNAJA1, RASGRP2, PCDHB1, GPC3, ZMAT4, COL25A1, IGSF9, RUNX1, KLHL29, TSLP, NSDHL, SFXN1, TNRC6B, ADAM22, HOOK1, SOX5, SERPINA1, EPS8L2, AGPAT3, COL21A1, MACIR, ANKH, DUSP10, RCBTB1, GNG7, OPLAH, C14orf132, LRP4, TFDP1, ZMYM5, PIP4K2C, MSS51, MCTP2, CLK1, RCAN2, PCDH11X, NACC2, XBP1, MTCH1, UBR7, PEG10, ARL4D, IGFBP4, ACOX2, NAALADL2, UBTD2, DCAF16, PNKD, KLHL4, NLGN3, MCOLN3, PITPNM1, CISD2, TMEM141, SH3YL1, MIA3, FAM184A, STXBP1, RASSF9, RPS4X, NKAIN2, CNRIP1, HSP90B1, PLK4, LARGE1, SLC46A3, SYVN1, THBS1, SH3PXD2A, CCNG1, LDAF1, TMTC2, RPP25, LEPROTL1, CPNE4, MDGA2, MXD1, FZD5, SULT1E1, CNKSR3, FNIP1, ACACA, HECTD3, TAF4, MLF1, HPGD, SESN2, PRPF40A, PDCD6, SPINT1, RBM24, ONECUT2, MCM3AP, PBX1, FAM110B, IL18R1, PPP2R5E, NALF1, ELOVL6, SOCS6, IRF2BP2, PPIP5K1, VLDLR, PRKAR2A, KIAA0930, MYH7, CDKN1A, CLCN6, CRTAP, MDFI, CASTOR2, PLTP, ATP6V1C2, ESRRG, NSF, RPL34, TOR4A, TCEAL7, MDM2, GATC, GFOD1, NAGLU, MYLIP, LBH, KANK2, RNF215, CEBPB, NR2F2, CNOT7, MEX3D, YAP1, PCLO, IGFBPL1, GFOD2, PGAP4, LDHA, PARM1, RTCB, TNRC6A, CNTN5, NTN1, PABPC1, CCNC, SURF4, KLHL9, UBE2R2, CCDC137, EBF3, ANKRD18A, ITGA11, AFF1, RADIL, SYT2, TIAM2, CHST3, IPO8, TNFRSF10C, PCGF3, SHISA3, NPHS1, PDCL3, CTNNAL1, SLC4A3, IGFBP6, SPINT2, NDUFAF3, ZNF584, SLC50A1, DUOX2, RPS19BP1, INA, PNMA8A, SREBF1, USP14, TCEAL9, MEX3A, ARHGAP19, DDOST, RASSF8, NPAS4, PLAG1, ZFP91, HFM1, SSPN, ZFTA, BLMH, BBC3, TECRL, PARP8, F11R, TMEM161B, FABP5, ERVV-2, DNMT3B, ADGRG6, ANXA5, ZNF267, BEX2, GPD1L, CLIC4, NR3C1, CPSF7, BORCS7, COQ10A, KBTBD13, SELENOK, NDEL1, CHPF2, PRKG1, PLXNA3, PGAP1, CHST10, WARS2, CCDC34, IFNLR1, FAM3C, DEPP1, SOX4, MSTO1, KLRF2, GGT1, NDRG1, DDX6, MACROD2, RPS27L, XIRP1, PNP, FADS1, ANKRD6, KCNS2, PCDH10, ARMC1, SPAG4, COQ2, BLTP3B, TECTA, FAM149A, RIPK1, IRX3, KDELR2, GPR157, NEGR1, LNX2, EPAS1, MET, TBC1D16, PAQR4, NID2, HP1BP3, DPP8, TYRO3, RYR2, SHC1, SCN8A, CELF1, CNTNAP1, SPIN4, PRKD1, TNFRSF10B, WWTR1, GLG1, GRIN3A, WDR1, ACADVL, DOP1A, BCL2, SSH1, ELAVL2, TUNAR, CALCOCO2, SNRPD1, RHOT2, CLSTN2, SHISAL1, STC1, ZEB2, MYH3, BCAS3, CLMN, ITPR1, B4GALT1, ZNF780A, MED4, STARD13, DGKB, RUNDC1, MLEC, KPNA5, ST6GALNAC5, TMEM259, SLC22A17, HECA, SDF4, CNNM2, RCAN3, RCC2, LSS, HSPA1A, TPP2, UTP3, PURB, CALD1, EREG, SLC6A6, UQCR11, PLSCR1, MAD2L1, TRIM27, TCF3, TBC1D1, MAP2K4, CACHD1, RPL11, PHLDB2, BACE2, RAPGEF2, SNAP91, RBMS3, FRS2, ZNF85, PNRC2, RELL1, BPNT2, ACTN4, DAPK2, MYO16, OSBP, WT1, ITGA10, DDB2, FRRS1L, SND1, STX12, REPS1, DOCK9, FTSJ3, SGIP1, KDM1A, SNX32, POGLUT1, MFAP4, CDC42EP5, COL14A1, TBX2, TNKS2, TANC1, FKBP11, SLC25A11, USP45, HERC5, NANOS1, PIDD1, CNDP2, CDC20, SLC16A9, IBA57, CAV2, KEL, CRYBG3, NCR3LG1, TTC3, ITGA2, SNX13, BLOC1S2, C3orf38, RMC1, ATRN, SLK, TCF19, GLUD1, EPOR, NCKAP5L, EGLN3, CACUL1, HAGH, SLC25A13, MTAP, SBK1, LRRK2, TRH, ERO1B, AK4, GPR153, PIN4, ARHGEF2, RBPJ, CTSB, HES1, SDF2L1, DNAJC25, ABHD12, CAMK4, PDP1, CDCP1, SV2C, WIPI1, GADL1, MYOZ1, NXPE3, TMEM65, PPP2R1B, CD109, YTHDF3, TAF7, GALNT17, ANKRD34A, RNF115, NRAP, POGLUT3, ITGB1BP1, DPYSL3, RSRC1, CYP27A1, SLC39A11, RNF208, RAB40B, PFKFB3, GPR161, AHCYL1, KRT19, SERPINF1, ATP2B4, MAP3K7, RNF130, NOTCH2, SCML1, TRIM33, CASQ2, HDX, SEC24D, CHAC1, TSPAN9, ASXL2, GPRIN3, IGDCC4, MTCL2, RPN1, TMSB4X, AKIRIN1, CASK, KCTD15, TLN2, SATB1, NTRK2, GMPPA, PARP12, NHSL1, PMEPA1, AK2, FN1, NMNAT2, CD274, PGBD5, LPCAT1, ZNF107, LIX1L, DPYD, GPC4, HOOK3, MPI, LETMD1, FKBP7, MTF2, PTBP2, CPEB3, ATP2B1, ISOC2, PGM5, GCOM1, KBTBD11, PPFIA4, HMGB1, CDK6, TRPS1, CDIN1, PC, FAM32A, FCHSD1, CDH12, TAPBP, FAM222A, NADK2, ATL3, ANKS1B, ARPP21, PRKCA, NLN, BRWD1, TIMM17A, TSEN34, HGFAC, RNF168, TMEM170B, COX7A2, POU6F2, SLC38A12, E2F2, LRRC40, COPG1, SETX, NUCB1, PCDHB2, CBX2, HPCAL1, ICE2, JARID2, STRA6, MCRS1, INPP4A, SH3RF1, SEMA3C, EPCAM, EHD3, ANK2, JDP2, GALC, NEDD4, SLC39A8, FBXO32, PRXL2A, TADA2B, GABPA, TMEM144, CXCL12, TXNDC11, JAG1, SRD5A1, RBM41, PDIA5, RRM1, KCNMB1, NBL1, SEC63, RLIG1, TRIP11, DMAC1, PRSS27, GAS2, ZCCHC3, SLC25A6, SCARB1, SETD7, FNBP1L, METTL8, NBPF19, WDR18, CFDP1, DRC2, WWC1, HLA-E, SCN3B, SLC24A3, SP3, SEC24A, FRMD4B, IGFBP3, RACK1, C1QL3, ETNPPL, PMP22, FAM171A2, PTGES2, ACER2, BMERB1, PPTC7, AGAP1, BLTP3A, ATM, NIPSNAP3B, CKMT1B, LAMA1, HERC6, CREB3L2, ENTPD7, TLE4, TMEM98, COX5B, WDR48, GIPC3, ARHGEF17, PPP1R15B, DTWD2, TRNP1, LRFN3, TOX2, PPP3R1, KIAA1586, CHAF1A, ZMYND11, CDKN2C, FAM8A1, HLA-C, PDIA6, MON2, RIMBP2, DLC1, HAND2, ZMPSTE24, PCYT1B, ACTN3, RALGAPA2, TBX3, RMI2, TUBB2A, ZNF808, LAMA2, ASPN, ITGA7, DPP10, PLPPR2, MYL6B, PRDX4, HOPX, AKAP19, GOLGB1, MTMR4, NECAB1, CCSER2, NFIA, DUSP16, GNAI2, RAP1GAP2, CHFR, C5orf15, NLGN4X, TNFRSF10A, HDAC11, TMEM37, SNN, CPVL, CHMP3, GLIPR2, AMOTL2, NAP1L1, BOD1, HMGCR, TMED8, SSBP2, FANCA, CSPG5, MYO7A, SH3TC2, MFAP2, NUDT21, COL4A1, FAM110C, FRG1, FKBP5, PTPN1, DZIP1, HIC2, PPIF, NPEPPS, SYT7, CMTM5, MAT2B, CNNM4, ATF4, CCN3, KCNQ3, TMEM185A, PRKG2, ENTREP1, CAMK2A, PLEKHG1, CYTH2, WNT3, FASN, RGS12, UAP1L1, UQCC1, ALDH7A1, HMGA2, RANBP1, ADAM10, MAP2, CDH6, SEC14L2, ADGRL4, PNMA2, SNW1, PGPEP1, RGS3, ATG2A, SKIDA1, C6orf120, SERPIND1, ACAT2, CYRIB, SMAP1, CADM2, EPHA2, MCCC2, UBE2M, CRELD1, GCNT1, OPRK1, ERP44, GATA2, SPATA18, GRK5, ZC3H6, CD36, PDGFC, SHKBP1, RPL7A, RGS9, ZNF561, YIF1A, RTL6, BDKRB2, FAM193B, KCNIP4, ARHGAP33, CBR4, SLC9A2, CREBL2, PRPH2, SNAI2, SQLE, DAB1, PPP1CC, PCOLCE, MSRB3, HDHD5, DNAH6, RSL24D1, DIP2C, COL6A2, PPM1E, MARCHF6, UBE2E1, USP19, FAF1, PPM1L, OCRL, KIF21A, PLD5, FGFRL1, HECTD2, KIAA1217, TGFB2, FICD, EPB41L3, TSPAN12, ARRDC3, GALNT11, PKN2, ACKR3, CLU, IAH1, TRIM2, GSTM4, ORAI1, SLITRK4, GALNT10, ZNF614, SULT1C4, FRMD4A, POMT2
Column: 41467_2024_54296_MOESM8_ESM.xlsx-Deseq_Results_siRNA1-symbol

Genes (177): TMEM141, PRPH2, XBP1, FDXR, POPDC1, ISOC2, ITPR1, C4B, STRA6, IFITM2, PDIA5, TKT, APRT, STEAP3, SETD7, VWCE, INSIG1, GMPPB, TMEM38A, NPR3, DNAH6, UTP3, CCNG1, CEBPB, SV2A, VKORC1, TSPAN32, ERVV-2, EDEM1, EPHA2, HM13, ZSCAN4, KDELR2, PDIA6, ATL3, SYVN1, SLC7A11, GABRR2, TEX14, SYT2, GGT1, C5orf15, ZNF267, CMTM5, SV2C, CRELD2, GNPDA1, TIMM17A, SOCS3, PDIA3, CDC50A, CNNM2, DRC2, FAS, HERPUD1, MAGT1, TRPV3, DR1, EMC9, SQLE, KLHDC10, NEB, ISYNA1, SDF2L1, FNDC3B, CNTNAP1, IGFBP4, SLC26A2, FADS1, CD274, RHOD, ATRAID, KCNQ1, KIF5C, KEL, BBC3, CCDC163, PRICKLE3, SGK3, RAB2B, ATRNL1, SLC1A5, IGF2, DNAJB9, MINDY2, SNX8, ATP6V1C2, TNFRSF10A, ADAMTS15, MSTO1, MANF, SLC39A11, ARMH1, MDM2, NID2, SLC35B1, SLC33A1, FADS2, KAZALD1, SERPINE1, PDIA4, KLRF2, TMTC2, ASNS, ZIC3, ERO1B, HLA-E, SEC24D, SHC1, CCR10, CAVIN3, ACER2, SEPHS2, GMPPA, PNP, HMGCS1, DDIT3, HACD2, MVD, P2RX1, MYDGF, SH3TC2, PPP1R15B, DNAJB11, ADAMTSL4, MTFR1, C4A, ZNF165, CALR, SFRP1, TMEM40, COXFA4, LMAN1, TRAM1, FICD, ENTPD7, CDCP1, TNFRSF10C, SCD, C11orf21, LCNL1, SACK1B, IDI1, MSMO1, LDLR, FKBP11, XK, HSP90B1, FASN, DERL3, THBS1, PIM2, NUCB2, HSD17B7, RPN1, HSPA5, MORC4, SLC5A1, PIP5K1B, CRELD1, IGDCC4, PROCR, SERP1, CSF1, CANX, NAGLU, CDK2AP2, LEFTY2, TMEM50B, IGFBP6, NPPA, STING1, ACAT2, LAMA1, HYOU1, CDKN1A, P4HB
Column: 41467_2024_54296_MOESM8_ESM.xlsx-siRNA1_Down-CHAC1

Genes (462): MDGA2, PCARE, DLGAP2, PLBD2, UNC5D, DIRAS2, PGM2L1, UNC5C, CPNE8, MCTP2, PTPMT1, TENM2, SEPTIN10, GPR153, WSCD1, SAMD11, INAFM2, GPM6B, MAOB, ANKRD34C, XKR5, CIT, SCRN1, MCM6, BCAR3, CACNA1E, CD24, DOCK5, ITGA7, CHAF1B, CCNB3, SNCB, ZNF467, SLC16A9, KIAA1549L, TFPI2, ELK3, OLFM1, ADAMTS5, PREX2, RBFOX1, PPP3CA, RNF152, NTN4, GAP43, NEUROG2, SULT1E1, WT1, CASTOR2, RIMBP2, POSTN, SBK1, AMPH, TXLNB, PPP2R1B, HS3ST3B1, MXRA5, BCHE, NPAS3, CD163, KCNT2, STC1, ACKR3, C1QL3, SEPTIN3, SYT9, CNTN3, NRBF2, PPP3CB, OPCML, STAC, ARL4D, FRRS1L, EPHA6, NENF, ABLIM3, GLIPR2, DDIT4L, TRAM1L1, PIP4K2A, DNAAF3, PRKG1, RTN2, ENTREP2, FAM184A, DUSP10, TMEM151B, CASQ2, RGS9, B3GLCT, CA9, GRIN3A, SCHIP1, TRIM58, PCDH18, SMAP1, CDH13, HMGN5, RNF130, CNRIP1, SHC4, AMIGO2, HFM1, PHLDB2, B3GAT1, ACTN3, CD36, DNMT3B, SGCG, SP110, DYNLT3, PTN, IGLON5, EFHC2, TNNT3, SYT7, SLC5A9, LRRK2, PRSS12, GPC3, CLDN1, CKMT1B, GPC4, H2AC6, PYGO2, E2F2, NTRK2, MAD2L1, PLA2G4C, JPH3, CNTNAP3B, XIRP2, MINAR1, NRAP, TRH, MYO7A, FABP5, ARL9, SHISAL1, TMEM145, KCNQ3, RELL1, NTNG2, HGFAC, CBX2, PABIR2, LGALS3, PRR16, P4HA3, GRB10, HRH1, ENPP1, WDR1, IFNLR1, ZNF738, SLC16A14, EYA1, DIRAS3, TUBB2A, SEMA3D, ELAVL2, GREM2, ASPN, NMNAT3, RGS6, AR, DAPK2, SEMA6C, GRK5, FAM110B, MARCKSL1, CCN3, EYA4, SARDH, B3GALT5, PPP1R1A, PAQR4, SLITRK4, CHRM3, MSS51, CSGALNACT1, WDR17, ADAMTS8, CYP26B1, SLFN13, TAFA5, NTN1, PODXL2, RAB39A, TLL1, TMEM229A, ARNT2, TUNAR, PLPPR1, ITGB8, CTNNA2, MSRB3, SLC9A2, HMGA2, TECTA, CDH6, MARCKS, ROBO2, CDKN2C, BEX1, SESN3, ARPP21, CYRIB, KCNS2, MEGF9, CENPH, PLD5, NEGR1, DGKG, STMN1, SH3GL2, ITGA10, MAK, EYA2, GPR161, EREG, SGCD, TSLP, CDH4, RALYL, MGLL, CDH12, TOX2, STUM, MAPK8IP1, SNCA, NDST4, TSPEAR, NAALADL2, TOMM20, MBTPS1, TMEM65, SNAI2, RXRG, GNAO1, PRSS27, LRRC4C, GOPC, PADI2, PTPRH, DDAH2, GRIA3, BRINP1, ADCY2, LINGO2, PCLO, NELL2, HPCAL1, SH3RF1, TRIM9, ONECUT2, HPGD, VSIG10, NRXN1, COL25A1, DDN, ERBB3, TCEAL9, FGF5, GAS2, OPRK1, RBPJ, ADGRL4, COL21A1, TMEM121B, SNN, SERPIND1, KCNJ8, WDR76, NALF1, CNTNAP2, RBFOX2, FZD1, FCHSD1, PPFIA2, MYOZ1, LSMEM2, KLHL4, ARHGEF4, YPEL1, GRID1, ARL4C, PTPN3, NDST3, TCEAL2, PPM1E, MFAP4, SNAP25, LRRC3, FAM133A, SCN3B, INA, SYT1, SLC44A5, ASIC1, DOK5, GPR137C, GADL1, ARRDC3, PRMT8, BDKRB2, SHISA3, ST6GALNAC5, VSTM4, KCNJ2, FRMPD4, ANK1, ALCAM, PCDH11X, SYTL5, POU6F2, TMEM37, ENC1, PNMA2, UNC80, CLSPN, SEMA6A, TRMT9B, GNB3, BLMH, MDFI, SOX9, EBF3, TRPM3, LZTS1, ANKRD6, ACADL, GABRE, STX12, CDC42EP5, CRIP3, RAB3C, RADIL, GALNT10, ETNPPL, NRM, SLITRK3, WWC1, EGR3, TUBB2B, CPNE4, SAMD12, SCN2A, NCKAP5, SCN8A, CD163L1, DGKB, B3GNT9, MAP2K4, ZNF469, GALNT13, PYGL, CHRM4, SNX10, RIMS4, CALB2, CNTN5, DEPTOR, RIN3, BOD1, ANKRD13B, KLHL29, B3GALT1, PRKG2, TAFA2, MAP2, DPYD, PCDHB1, WWTR1, PTGFR, AREG, SULT1C2, IQGAP2, EDIL3, ANKRD63, NKAIN2, TUBA4A, RPE65, DPP10, ST8SIA2, TAPT1, CADM2, PRR11, DAB1, NBL1, PDE4B, KCNMB1, MEX3D, SLC24A3, C14orf132, SULT1C4, PRPS2, IL18R1, FGF12, TCEAL7, C1orf115, C4orf54, C5, SPINT1, ASTN1, BEX2, NCMAP, IPCEF1, GALNT17, BTD, ENG, FGF10, CLMN, KCNV1, ACSS1, EPHA3, ISOC1, INSYN1, COL14A1, IGFBPL1, CSPG5, FKBP7, CPPED1, DLGAP1, PI4K2B, LMOD3, PPP1R3A, H3-3A, HDX, PLPPR2, GPR27, OTUD7A, GIPC3, SPINK5, GCNT1, EPB41L4B, RHOB, MET, HRK, LSAMP, RBM11, ATP2B4, SPMIP5, NPHS1, HS3ST3A1, NLGN4X, ITM2A, MCM2, CD99, CLSTN2, ATP9A, NLGN3, ZNF117, KIT, MYO16, CXCL12, WNT3, FAM216B, ANKS1B, PGBD5, RFXAP, NEDD9
Column: 41467_2024_54296_MOESM8_ESM.xlsx-siRNA1_Up_geneNames-XKR4

Genes (389): DACH1, ADAMTS15, PKD2, EMP2, ZNF780A, DCP2, MSMO1, SLC39A9, PELI2, GNL3, MYH9, IFITM3, TLR3, GMPPA, CKS1B, MAGT1, BLOC1S6, ATRNL1, DMBT1, RWDD4, MEF2C, SEC11C, CGNL1, CLCN5, PAFAH1B2, TTC17, ASNS, EMC9, ULK4, ZSCAN4, C6orf89, SLC28A3, BICC1, EBAG9, TXNDC17, VAMP2, SLC27A3, DERL3, MYO6, PSAT1, TMEM47, UBL3, FAS, HBS1L, NUCB2, KLHL38, EDEM1, AGPAT3, SLC7A5, WDR49, TSPAN13, SMCO4, SUMO2, MYLK3, SPAG4, PIK3CB, AMPD3, MRFAP1L1, LEPROTL1, TXNDC11, SLC5A1, SAR1B, COPG1, UST, C1orf105, CEBPD, CNN3, HERPUD1, ATP5MG, CALR, CYCS, TSPYL2, SPACA9, SMG7, EHD3, ZIC3, TMED10, ESRP2, SEC63, DTD2, MINDY3, RRAGD, F3, GSS, KLHL31, COX6A1, VWDE, TOX, MIPEP, RHOD, POLR3G, CRHBP, TKT, TACR1, IGF2, HTR4, EPAS1, MTMR14, COL2A1, TIMM17A, PCYOX1, KIF5C, VKORC1, DDI1, NQO1, RC3H2, MRPL40, FPGT-TNNI3K, SNRPB, SGMS1, STT3A, PLEKHA7, ARF4, GRIN2B, PIM2, FBXO32, SFT2D1, TRIQK, ATP6V1B2, PTPRB, FRMPD2, APRT, SH3TC2, PPIB, ZDBF2, GCOM1, CAMK4, TMPPE, FITM1, APOLD1, CLPTM1L, HAGH, TENT5C, PPP1R12B, RRM2B, ATRN, HSPA5, MYCL, AHNAK2, GJA1, DALRD3, ABCC2, FERMT1, DHX32, TECRL, CPXM2, PPIF, MTDH, CAPN14, PSMA4, SLC4A4, TMED9, C2orf72, SV2C, MAL2, SLC26A2, SHMT2, HM13, HYKK, HYOU1, SERPINB1, LPGAT1, OPA1, SACK1B, BCAT1, FGF7, GMFB, PLAC8, CNOT8, IKBIP, PAICS, LAMP1, SDF2L1, DAZAP2, SYDE1, HSDL1, MARCHF7, MYCN, PBDC1, ITPR1, ANKRD40, CCDC43, RYK, IFITM2, CDC14A, SFXN1, ATP5MF, NUS1, ETV1, KAT2B, STRAP, TSPAN11, ADRB2, SMN1, G3BP1, PDIA5, MTM1, METTL1, GLTP, BCL6, VPS36, SRGAP2, EPHA2, GRSF1, LURAP1L, YDJC, TMEM87B, PEX7, MPV17L2, RAD18, ACP3, UBE2D2, VKORC1L1, PGAM1, THAP11, ZNF540, PAK1IP1, KIF3B, MYDGF, DUSP6, PHTF2, UGP2, LRRTM3, CTSL, SBSPON, DNAL1, SURF1, RFTN1, LAMA2, STXBP6, MYBPHL, YIPF2, STARD4, MGAT4C, GPRIN3, SMIM13, GCSAM, PJA2, PDZD2, RAP1GDS1, PDCD4, ARG2, RRP15, GPAT3, ZBTB37, KIFAP3, SSR3, SERBP1, CELSR2, PCDHAC2, CEBPB, CCND1, FAM216A, C3orf52, YARS1, DNAJC10, GADD45A, PLS1, CLIC5, CIAO2B, KLHL13, ALG5, MESP1, PUM3, LRTM3, TNS3, TEX14, SLC26A9, EPB41L2, ARHGAP29, ATP2A2, NAV2, ERBB4, SERPINE1, FAM174A, NPPA, INHBE, RNF170, FRMD3, DLAT, THBS1, RNASEH1, KISS1R, CDS1, FICD, F11R, DHRS3, L3MBTL4, CALM1, LMAN1, P4HA2, SLC35D3, NSF, ERO1B, MSTO1, CCDC163, PIERCE2, B3GALT2, SHC1, RRP1B, CAST, FGF13, RAB6A, KDELR2, SERPINI1, TFB2M, SLCO3A1, CSDE1, KPNA4, SARAF, GNB2, ADISSP, STX11, CDK8, SLC25A1, DNAJB9, XBP1, ARF1, COQ10B, RNF187, HSPB3, OSTC, ST7, MANF, CYB561, SLC35A5, RDH14, MTMR1, CDC14B, HSP90B1, MORC4, MORN4, DNAJB11, PVR, NDRG4, SLC29A1, SCD, ACER2, TRAM1, CEP76, CANX, CAV1, CASP7, LNPK, ZCCHC10, ALDH1L2, MAGEE1, NPR3, TMTC1, ATP5F1B, PRDX1, FKBP2, SYVN1, LGALS1, C4B, DDIT3, SLC33A1, PDIA6, SEC24D, HRH3, C1orf198, C4A, ETV5, SLC7A11, MSS51, KLHDC7B, KCNAB1, STING1, AMMECR1, PRMT6, SLC22A23, TMEM40, SLC25A13, APOBEC4, NUAK1, PCK2, GALC, MBOAT1, BLOC1S2, EDA, ELOVL6, MTFR1, VTI1B, DUSP5, GMPPB, CISD2, PKP4, MGAT5, KBTBD13
Column: 41467_2024_54296_MOESM9_ESM.xlsx-Down_siRNA2_symbol-CHAC1

Paper: PMC11576987 (part 2 of 5)
